Source: Rummagene, which extracts columns of genes from supplementary tables. Genes are given as human symbols even where the study used another organism, and not in the table's order.

Genes (27): SYTL2, CYCS, KLHDC9, BBS2, SEC31A, UQCRH, RABIF, FKBP3, CIP2A, PDCD6, C11orf98, FOXK1, CDK15, MLF2, PSMA2, KITLG, SPDEF, PAPLN, GPAA1, DNAJC17, SDHB, IFIT1, FGF18, BRSK2, RTF2, NEK11, RP1L1
Column: 41523_2025_836_MOESM1_ESM.pdf-65-LOC100996419

Genes (26): SF3B4, LRRC17, KIF6, CFAP20DC, PTCH2, COBLL1, HAT1, BRK1, CHAF1A, SH3D19, LRPPRC, PDGFRA, EFNA4, ZNF763, TBX2, CTDNEP1, EIF4A3, HNRNPK, U2AF1, SCAPER, KLHDC10, SIRT6, PRRC2A, ZNF784, CCRL2, TTLL11
Column: 41523_2025_836_MOESM1_ESM.pdf-66-GPR183

Genes (24): LRRC49, IDUA, NOXRED1, ECE1, ATP5PF, OR51M1, STK17A, SYBU, CIRBP, GPD1L, CAT, KCNAB3, CCDC17, FNDC5, TTC21A, EGR3, LRFN1, ADIRF, CLEC4A, RAB12, CRLF1, MGST3, ARK2C, TMEM186
Column: 41523_2025_836_MOESM1_ESM.pdf-67-RFTN2

Genes (27): EEPD1, AMPD2, SLCO1C1, STOML2, PLCD3, RALGAPA2, PTPRB, PKD2, APOM, TCEAL7, UFC1, SKP2, SLC46A1, MAPK9, MAST4, STXBP2, TMEM102, NUS1, EXD3, EDEM1, CD40LG, SLC22A17, ADRB2, SLC7A9, PRDM11, TSPAN11, SLC22A23
Column: 41523_2025_836_MOESM1_ESM.pdf-68-ZNF10

Genes (26): ZNF83, POC1A, FAM13B, PINLYP, ARF6, SETBP1, TTYH3, MRPL36, SLC22A5, YTHDC2, GCAT, LOC102724197, PCDHGA5, DPYD, SEMA4A, PLEKHG4B, AUNIP, RCN2, C11orf24, ZNF706, PSRC1, ADAM20, OR52D1, KIAA2013, TTC28, UNC13D
Column: 41523_2025_836_MOESM1_ESM.pdf-69-GRIA4

Genes (26): DHRS12, NPC1L1, APBB2, CBLN3, PHF6, LRRC46, DARS2, OVCH2, NOS1AP, BFSP1, CPS1, H1-5, CCNB1IP1, PDE8B, PCDHB15, MYO15B, TSN, MMD, ELAVL1, ATOSA, ZIM2, AARD, DENND2C, MSI1, LTV1, RNF113B
Column: 41523_2025_836_MOESM1_ESM.pdf-70-MSTO1

Genes (27): PSMD13, ZNF534, CHD4, PHLDB1, KLHL3, GALNT6, FYCO1, SSBP1, PGAP4, MAP2, TMEM45B, PGS1, TEX30, DNASE1L3, C1orf159, CFAP300, INPP1, PTPRF, YPEL4, NDUFA9, CALR, SLC27A3, NIFK, LYPD6B, SKOR1, SLC6A8, DKK2
Column: 41523_2025_836_MOESM1_ESM.pdf-71-MRPL55

Genes (26): ATAD1, PRX, GLT8D2, FAM177A1, SLC16A9, G2E3, RRP12, NADK2, H2BC5, ARG1, ARL15, UBE2E1, DENR, LDHD, SEH1L, MDH2, RAB10, CCDC181, P2RY4, PSMB2, HSF2BP, SPCS1, FAM3C, TMEM225B, NME5, TSPYL2
Column: 41523_2025_836_MOESM1_ESM.pdf-72-KLHL12

Genes (27): LDHAL6A, CCDC90B, DERPC, ZFP91, CUX2, CAPRIN1, SNCAIP, BEGAIN, ZNF280D, KLHDC1, H4C5, LOXL2, PAXIP1, C4orf36, AGR2, HSD17B3, TEKT3, NDUFA6, PLIN5, NFYC, METTL13, DMRTA1, GOLGA8T, UTP18, ARHGAP6, THSD1, CAPN11
Column: 41523_2025_836_MOESM1_ESM.pdf-73-ARL8A

Genes (25): MMS22L, LRG1, STPG2, LRIF1, FBXO36, ZNF260, GMCL1, SCRN2, UCHL5, BEND3, NOC2L, NEIL1, TAF4B, POLR3C, GUCY1A2, UNKL, PRELID1, WSB2, GM2A, OR51I2, HCRTR1, TTLL9, SGK2, C1orf198, NXPH3
Column: 41523_2025_836_MOESM1_ESM.pdf-74-ADIPOQ-AS1

Genes (27): ICA1L, ITSN1, RNF2, ACSBG2, PRDX4, CD160, FNDC3B, PRR29, ITPR1, PTPRN2, ZNF730, DTNBP1, CDC42SE1, CACNA1H, SHANK3, ASNS, ZNF639, CLIP3, CRB1, NISCH, CRTC2, OSGIN2, ANKRD65, SYNPO, UQCRFS1, ST6GALNAC1, ACSM6
Column: 41523_2025_836_MOESM1_ESM.pdf-75-KCNJ11

Genes (26): PES1, PYCR3, PDCD10, RALGAPA1, RERG, FAM131B, SIRT3, THAP5, GNB5, CMAS, SLC7A10, LGALS12, TGFBR2, SLC10A6, PLEKHO1, SHMT2, VOPP1, TFAM, TGM5, PCDHA2, MCUR1, FAM43A, PSMA5, NECAB1, SF3B6, PLA2R1
Column: 41523_2025_836_MOESM1_ESM.pdf-76-ANKRD62P1-

Genes (21): AMY2A, PSMC6, BOLA2-SMG1P6, SLC35F2, HROB, VEGFD, GEN1, LRRC4B, GRIN1, SMYD2, CSNK2B, SUSD5, HAVCR1, SSR4, KLK10, MRPS14, BARD1, PRSS16, FBL, KSR2, VMO1
Column: 41523_2025_836_MOESM1_ESM.pdf-77-RIPK2

Genes (24): WFDC2, GSK3A, CEACAM8, KPNA6, HELLS, EPRS1, HOXA9, EIF3G, TIE1, EIF5A, NOA1, OR1Q1, JMJD7-PLA2G4B, GNB4, RPL30, XPO1, PAICS, NBEA, C1QTNF2, OLFML1, ADRA1A, EYS, PHTF1, CNDP2
Column: 41523_2025_836_MOESM1_ESM.pdf-78-PMM2

Genes (27): ZDHHC9, MSL3, IPO4, FAM228B, UTP25, GABRB3, BOP1, OR14A2, ZNRD2, MTHFD2, CTPS1, NOL6, WSCD1, IGSF22, DTX3, SLC7A8, MRTFB, MRPL37, WDR49, EIF4H, EGFLAM, RPL7L1, DNAJB11, AHCY, PRB4, PSMD7, USP53
Column: 41523_2025_836_MOESM1_ESM.pdf-79-NPHP1

Genes (24): CDK2AP1, MSTN, ODC1, CFAP70, DET1, NDUFS3, MAGEE2, SFT2D2, SPAG8, PPID, KIF13B, MICU2, SYCP3, AGBL4, NOX5, PPP4R2, EFCAB6, TRHDE, PSMC4, SLC14A2, MED4, SH3GL1, AWAT1, CSTF3
Column: 41523_2025_836_MOESM1_ESM.pdf-80-GPR27

Genes (24): PM20D1, APOO, BCAP31, PFDN6, RBL1, SSU72, GLI3, TUBA1B, MYOC, AQP5, XXYLT1, KY, UBQLN3, PUF60, CAPNS2, MTMR6, MYO19, MAGI2, KCNT1, YKT6, TPGS2, KRTCAP2, DAD1, DCT
Column: 41523_2025_836_MOESM1_ESM.pdf-81-ZNF441

Genes (25): IGSF1, VCP, B3GALT5, SLC25A39, LRRC59, NTF4, TWF1, KCNA6, DNAI1, TRIM27, CENPQ, TTPA, ANXA9, PSMA7, BAIAP2L1, MTUS2, CYP4F22, LRIT3, EMC6, CPEB3, COPA, CARS2, CDC123, SYNGR2, POLR1G
Column: 41523_2025_836_MOESM1_ESM.pdf-82-NFKBIZ

Genes (24): DRICH1, HAP1, STAMBP, CDCA4, OR13G1, SCYL1, NCKAP1, C19orf18, BRIX1, CCNC, PURG, VWA3A, DIRAS3, SLC17A7, FIRRM, TOR1A, SPCS2, CABP4, GPIHBP1, ADAMTS19, PDCD2L, CNNM1, GPR17, HOXA7
Column: 41523_2025_836_MOESM1_ESM.pdf-83-TEX10

Genes (24): TREH, SS18L2, UQCC4, CARM1, GPX7, TMEM144, UQCRHL, POLD2, GPRASP2, GUK1, F11R, TASOR2, ISOC2, FAIM2, MYOZ2, NUDT10, MMP24-AS1-EDEM2, CNOT11, TRARG1, MCM6, NIPA2, PCK1, SYNPO2L, TP53
Column: 41523_2025_836_MOESM1_ESM.pdf-84-BDKRB2

Genes (26): FAM221B, TIPRL, RIMBP2, SNORC, TULP2, MYO1H, ISLR2, CCDC170, ATP1A4, NUDCD1, ADIPOR1, USH2A, HYPK, KLK8, HCN1, MGARP, FAM110C, SCUBE1, APH1A, RFWD3, SPATS2, DYNLT4, ACTL6A, MUSTN1, TAC4, FOXP4
Column: 41523_2025_836_MOESM1_ESM.pdf-85-SPTY2D1

Genes (24): PLA2G4F, CLPSL1, MUSK, TMEM209, HOXA6, SLC1A7, ZNF648, C2orf72, RNF115, CHML, CRB2, TIMELESS, PSME4, DCAF12, RPSA2, DNAJC1, JTB, GDF10, ANKFN1, CACNB2, OR51B6, C1QL1, MACO1, IRX4
Column: 41523_2025_836_MOESM1_ESM.pdf-86-TRPC6

Genes (24): TMSB10, TFDP1, POLR1B, RUNDC3B, EFCAB12, TBC1D9, EDA2R, OR5K2, REEP1, BAK1, NLN, OPN1SW, RABGGTB, RRP1B, SLCO1A2, TSPAN8, PRMT1, PGP, PCYT1B, USP50, OXSR1, RGS7, PITX2, NPAS4
Column: 41523_2025_836_MOESM1_ESM.pdf-87-SNX4

Genes (23): PRB1, GLRX3, SLC8A3, SOX4, FOXE1, CHRNB2, RALY, IFNE, RIOK1, GNAI3, VSIG10L2, MEOX1, IZUMO4, KRT222, NTN5, USP17L4, VIPR2, SORCS1, LSR, DAZAP1, CALCR, SRSF9, KHDRBS2
Column: 41523_2025_836_MOESM1_ESM.pdf-88-DDO

Genes (22): SYPL2, OR5P3, HPD, C8orf34, PCP2, MYO18B, SERPINI2, TCEAL2, SACK1E, MMP21, PUS7, MYL3, ME2, CADM2, GRIA1, WRNIP1, NPY4R, PKNOX2, SIGLEC15, CHGA, AS3MT, RFPL1
Column: 41523_2025_836_MOESM1_ESM.pdf-89-OR51Q1

Genes (23): PRRT4, KLHL14, PSMG3, H2BC4, NANOG, TTC36, TFF3, KLK11, MYZAP, RXFP4, CPLX1, PCP4L1, CLDN19, FOXK2, ZACN, NUP93, CIDEA, KCNH3, IRS4, SDR16C5, ZNF729, TMPRSS6, AK7
Column: 41523_2025_836_MOESM1_ESM.pdf-90-LINC01587

Genes (22): VIP, BTNL8, WIF1, SLC2A2, UNC13C, CGB7, NDP, TRIM58, ALKAL2, OPN3, CITED1, ASTN1, SLC7A14, PPP2R2C, CLCNKB, KCNA7, DUSP15, CYP4F11, PTPRR, GARIN4, ALDH3A1, ADGB
Column: 41523_2025_836_MOESM1_ESM.pdf-91-PLCXD3

Genes (22): RSPO1, PRSS21, NOTO, CABCOCO1, SLC51B, SPHKAP, IFITM5, IL1RAPL2, OR4N4C, SYT14, RAB3C, ESPNL, PAK6, DACT2, ABCC8, ABCG4, KLHL33, PCDH10, DDX25, CD300LG, OR13J1, GLP1R
Column: 41523_2025_836_MOESM1_ESM.pdf-92-DPP6

Genes (22): ALOX12B, DYNLRB2, NALF2, PLCZ1, TSPEAR, PCDH15, PSG1, F7, GREM2, TEX13B, SYCE1, KNDC1, TMEM272, MLNR, CERS3, HBZ, LRRN4CL, TPSG1, OR7C1, CCER2, CA4, NRM
Column: 41523_2025_836_MOESM1_ESM.pdf-93-PTCHD3

Genes (23): ANGPT4, PRR15, PACRG, GRK7, CCL27, CYS1, CFAP52, ZSCAN1, DUXB, OR6B1, CASP12, PSG8, KCNJ16, PPEF2, GLYAT, ASPG, KRT12, OR10H1, LRRC24, CSMD3, CCDC178, SPDYE8, ADH7
Column: 41523_2025_836_MOESM1_ESM.pdf-94-REELD1

Genes (18): CPB1, P2RX6, C20orf203, RNASE13, ALOXE3, OTOP3, RBM24, SNX15, HOXD11, PRPH, OR2L8, IL17D, TPSD1, CLEC4G, NPFFR2, CBLN4, LRRC26, ODAD3
Column: 41523_2025_836_MOESM1_ESM.pdf-95-RLBP1

Genes (16): EPHA5, RAB44, FAM180B, OR7A5, XAGE1B, C20orf204, GDF7, REDIC1, CPNE4, C4BPB, SULT1C3, ROPN1L, KIAA1210, SERPINA10, GPR142, SMYD1
Column: 41523_2025_836_MOESM1_ESM.pdf-96-OR52N5

Genes (19): SPMIP11, PCDHB1, OR2G2, RIMS4, LRRTM4, ACSM2A, TMEM59L, SMTNL2, PPDPFL, TP53AIP1, CYP4F3, GLP2R, SLCO1B3-SLCO1B7, ADAD2, RTL3, HS6ST3, FABP9, ARC, ZMAT4
Column: 41523_2025_836_MOESM1_ESM.pdf-97-OR11H7

Genes (17): IL17B, SLC7A4, OR2L5, SYTL5, ADRA1D, BEST4, SEC14L6, IGFBP1, IFNA13, KLK12, TMPRSS11E, NR2E3, FGF20, FRMPD2, SP5, DCX, GYPB
Column: 41523_2025_836_MOESM1_ESM.pdf-98-SLC6A13

Genes (20): YIPF7, PSG3, MMP27, PHYHIP, MOBP, PF4V1, PPBP, NLRP10, C2CD4B, INSM2, SCGB3A1, RSPH6A, DSCAM, OPTC, PHGR1, LCN10, MAS1L, NXF2, CACNG8, ANXA13
Column: 41523_2025_836_MOESM1_ESM.pdf-99-IFNA8

Genes (16): NHLRC4, SCTR, SNTG1, TP53TG3C, CFAP144, LURAP1, NR0B2, NANOS3, FAM90A7, RHOXF1, PRDM7, SHOX, NLRP2B, BEND2, PROKR1, CALHM1
Column: 41523_2025_836_MOESM1_ESM.pdf-100-KCNE1B

Genes (19): UNC45B, CBLN1, SPEM1, SLC22A25, CLEC3A, TNP1, AGR3, GPR101, IL13, DLX6, DPF1, NMUR2, PGA4, CFAP65, HSD3B1, BTNL3, PSG6, FAM153A, SYT9
Column: 41523_2025_836_MOESM1_ESM.pdf-101-CYP4F30P

Genes (21): EEF1AKMT4-ECE2, MSMB, MAB21L3, PCSK2, TRIM50, CALML6, CGB2, CFAP90, KCNE1, MAP1LC3C, OR2W3, MARCHF11, ELFN2, WFDC6, NKAIN3, RTP3, RNF183, REN, MMEL1, PENK, SCGB1C2
Column: 41523_2025_836_MOESM1_ESM.pdf-102-SUPT20HL2

Genes (15): HAPLN4, VCX, MORN5, SCGB1D2, DRC5, PNLIPRP3, MUC7, LOC112267881, RNF225, OTC, ZAR1, PPP3R2, PSG4, TRDN, SYNPR
Column: 41523_2025_836_MOESM1_ESM.pdf-103-LHFPL4

Genes (20): ACP4, ANKRD2, KCNK3, SOWAHA, FAM217A, USP17L20, VCX3B, ASPDH, CRISP2, CA7, LUZP2, SHISA3, DMRTC1, FAM170A, INSC, HAO2, PSG7, TMEM35A, OR10A6, ANKRD18B
Column: 41523_2025_836_MOESM1_ESM.pdf-104-LRP4-AS1

Genes (21): OR5K3, FBXO40, LPA, WDR72, GAL3ST1, DHRS2, FSCB, HMGCS2, OR13H1, DUSP26, G6PC2, FGG, TCERG1L, OPN4, CCDC177, BEST3, CLXN, VN1R2, CPA1, SPAG6, CRISP3
Column: 41523_2025_836_MOESM1_ESM.pdf-105-HBE1

Genes (19): SPINK9, SMR3B, LIPF, DEFB108B, MAG, FAM181B, CELA2B, GCK, FIGLA, SLC13A2, FAM25C, PAGE2B, SCN2B, NRSN1, DLGAP2, SLC25A48, DBX2, USP17L11, XKR4
Column: 41523_2025_836_MOESM1_ESM.pdf-106-PLD5

Genes (21): CYP2C9, SDR9C7, ZPBP, MORC1, GJB1, SLITRK3, TFDP3, TMEM225, ZP2, OR8D4, OR8B3, AMHR2, PF4, NPTX1, ISL1, B3GALT1, HBG2, GNRH2, FAM133A, OR7D2, OR4M2
Column: 41523_2025_836_MOESM1_ESM.pdf-107-HEPACAM2

Genes (16): MYOZ3, FCN2, KRT37, CTRB1, C14orf180, BEX1, DPEP3, CRP, MAGEA8, VWC2, SCGN, LMX1A, CFAP99, UGT2B4, SMIM34, ARPP21
Column: 41523_2025_836_MOESM1_ESM.pdf-108-OR2T4

Genes (18): FRMPD4, SLC17A3, AGXT, CEACAM20, EDN3, CROCC2, FOXN1, KCNA4, VCX3A, DACH2, SHISA9, PNMA5, UGT2B11, CCDC70, PAK5, WNT8A, GLB1L3, STMND1
Column: 41523_2025_836_MOESM1_ESM.pdf-109-MCCD1

Genes (18): NR5A1, IFNA1, H1-8, GABRA2, SPINK13, SERPINA9, SLC15A5, SMIM9, LGI1, ACOT12, PGLYRP2, CIMIP7, PGK2, NEUROD2, KHDC3L, OR11H6, GYPA, FAM187B
Column: 41523_2025_836_MOESM1_ESM.pdf-110-LOC107986192

Genes (21): SLC22A10, OR6M1, SLC22A11, C1orf185, FAM43B, LY6G6C, HRH3, GALR1, TEKT1, IGDCC3, RBFOX1, GAS2L2, DPRX, KCNIP4, ZNF536, ARMCX5-GPRASP2, CFAP46, SLC36A3, TP53TG3D, CALN1, HS3ST4
Column: 41523_2025_836_MOESM1_ESM.pdf-111-FRMD1

Genes (15): KRTAP10-9, FAM181A, SCGB2A1, SPACA4, OR6F1, LRRC10B, ELANE, SMIM24, PLPPR1, CNGA3, LRCOL1, OR10V1, SMIM10L2A, RCVRN, TBPL2
Column: 41523_2025_836_MOESM1_ESM.pdf-112-RARA-AS1

Genes (17): MRGPRX3, ADCY8, TMEM221, CDH9, CDHR4, DPP10, SERTM1, MT1A, TCEAL5, KRTAP10-11, TPPP2, PSG5, GPM6A, TCF23, LHFPL7, USP26, OR14C36
Column: 41523_2025_836_MOESM1_ESM.pdf-113-LINC01921

Genes (19): PMP2, OR2L3, SERPINA6, NR0B1, NPAP1, OR10A3, GLRA3, TBX22, KCNH5, NMBR, KRTAP10-10, TRIM63, ZC2HC1B, PGC, SLC25A41, TOMM20L, UGT2B15, OR1C1, CCDC184
Column: 41523_2025_836_MOESM1_ESM.pdf-114-C22orf31

Genes (20): CHRNA2, OR2AJ1, LRRC3B, CCKAR, C1QTNF9, CDH22, AZU1, ARHGAP36, KBTBD13, GPR62, PEBP4, TRNP1, WFIKKN2, FBXW12, CER1, KRT24, NT5C1A, ADAM30, PLA2G3, FAM25A
Column: 41523_2025_836_MOESM1_ESM.pdf-115-TM4SF4

Genes (21): HOGA1, OR2T33, LRRC53, SERPINA11, MRGPRX2, OR2L13, GRID2, NOS1, ANKRD33, OR2L2, TRIM54, SLC5A7, RXRG, CATIP, DRD1, CAPZA3, ZNF804B, OR2M4, ASB11, CALML3, PABPN1L
Column: 41523_2025_836_MOESM1_ESM.pdf-116-FGB

Genes (19): FRRS1L, GADL1, TFF1, GALNTL6, CCL16, KCNC2, C2CD4A, GFAP, ABCC12, SPATA4, TEX47, TEX26, GABRB1, CSF3, BMP3, OR10S1, C2CD4C, TEX13A, OR2M3
Column: 41523_2025_836_MOESM1_ESM.pdf-117-PIRT

Genes (19): CHST8, TMEFF2, OR5K1, ACTL7A, GRIFIN, NXNL2, KRTAP10-12, KRT32, OR14A16, MROH2B, GPR88, OR6X1, LCN6, C1orf167, OR2M5, DLK1, CDH10, POTEC, CYP4A11
Column: 41523_2025_836_MOESM1_ESM.pdf-118-SPOCK3

Genes (22): NHERF4, SLC7A13, RHAG, ASIC2, BPIFB1, NEUROG2, FOXI2, DEFB132, CYP4F8, GCSAML, GNAT3, CLEC4M, NXPH1, SLC22A12, TCEAL6, C10orf62, CLVS2, TCF21, OR2M2, NPY2R, DEFB124, NXNL1
Column: 41523_2025_836_MOESM1_ESM.pdf-119-KRTAP10-8

Genes (21): SLC7A3, CST9, GABRA4, OR2M7, KCNJ3, PSG11, SLC26A3, STMN4, ERICH4, KLK3, ZSCAN4, SPINK8, OPRPN, CAV3, NLRP5, PSG2, PLK5, RFX6, KLHDC7A, MAGEB17, RNF186
Column: 41523_2025_836_MOESM1_ESM.pdf-120-AQP7P3

Genes (22): MYL7, SSTR1, SGCZ, FAM47A, GP2, POTED, NCBP2L, PHF21B, UMOD, NLRP13, SRARP, TAC1, SPPL2C, AFP, DCDC2C, EPS8L3, OR2T12, TMEM252, SBK3, IQCJ, BPIFB2, HHATL
Column: 41523_2025_836_MOESM1_ESM.pdf-121-C10orf82

Genes (9): PRKCE, KLK3, PPP2R2C, TGFBR2, GNAI3, TCF4, CCL7, PRPF40B, RHOBTB2
Column: 41523_2025_836_MOESM1_ESM.pdf-141-ADCY8_GNB5_ITPR1_JMJD7-

Genes (21): PROM2, MST1, MICB, TERF2IP, DCLRE1B, MCM10, KLHL22, CTDSP1, HYAL2, BTBD1, TMEM260, WDR27, GBP5, LMBR1L, SH3GLB2, RAPGEFL1, CD3E, CDH13, SH2D1A, GM2A, AOC2
Column: 41523_2025_836_MOESM1_ESM.pdf-181-Symbol

Genes (23): AS3MT, NKAPL, WDR64, EID2B, MB, BORCS8, MYCN, PRICKLE3, MPIG6B, S1PR3, SLC6A11, NXPE2, MUCL3, AGAP3, CADM2, NDUFC2-KCTD14, CLDN24, TSHB, KRT83, GABRB3, ZNF653, NPY4R, NCCRP1
Column: 41523_2025_836_MOESM1_ESM.pdf-182-SYT8

Genes (12): KRT75, RPE65, CCDC60, NDP, FAM3D, BRINP2, CT83, SYCE3, ASIC2, RBM24, SPMIP2, CNTN5
Column: 41523_2025_836_MOESM1_ESM.pdf-183-LOC101928008

Genes (13): AS3MT, CD3E, MICB, MST1, S1PR3, AOC2, NDP, TERF2IP, GBP5, ASIC2, SH3GLB2, TSHB, RPE65
Column: 41523_2025_836_MOESM1_ESM.pdf-184-Molecules

Genes (11): ASIC2, TSHB, MYCN, S1PR3, SH3GLB2, CDH13, CD3E, GABRB3, MST1, CLDN24, SYT8
Column: 41523_2025_836_MOESM1_ESM.pdf-185-TERF2IP

Genes (7): RPE65, CD3E, S1PR3, CDH13, ASIC2, GABRB3, MYCN
Column: 41523_2025_836_MOESM1_ESM.pdf-186-MST1

Genes (25): MBOAT7, SAMD1, UXT, USP4, ST6GALNAC6, NUP37, TARS1, HSPA1L, TCFL5, APBB3, IPO9, EEF1E1, MEA1, B3GALNT1, RECK, MRPL44, FNBP4, MRPL48, L3HYPDH, AQP1, TMPO, GMPS, NADK, FSAF1, ORC1
Column: 41523_2025_836_MOESM1_ESM.pdf-205-Symbol

Genes (23): UVSSA, ZNF449, DPYD, ZFP36L2, LPCAT4, ZNF846, CDH26, AHI1, BDH2, CCNL1, THTPA, RHOU, TNFRSF14, IL11RA, RBM5, NISCH, ACCS, ZNF441, ZNF749, SCAPER, TBC1D9, JAM3, PGAP1
Column: 41523_2025_836_MOESM1_ESM.pdf-206-ZNF433

Genes (26): ACP1, SCAMP1, SHANK3, KCNAB3, NAA20, EIF4EBP2, FLRT2, STOML2, RPP21, CCNB3, TMEM144, TSN, RPL26, TDP1, EBNA1BP2, SYNCRIP, PECR, GEMIN6, LRRC40, ZNF525, UBE2E3, UBE2N, EPHA4, LOC728392, CACNA1F, PDS5A
Column: 41523_2025_836_MOESM1_ESM.pdf-207-ZNF880

Genes (26): BRI3BP, UBA1, TGFBRAP1, SGCG, PGAP4, KIF5B, FAM107A, HEPACAM, SYT9, SKP2, SMIM13, CA4, PLAAT5, RXFP4, EDA2R, TOR2A, HCAR3, NTRK1, AIRIM, MT1M, MRPL37, COPA, CIDEA, NR2E3, SLC10A1, SFR1
Column: 41523_2025_836_MOESM1_ESM.pdf-208-DDX54

Genes (22): MS4A6E, CPA1, APOL5, LMX1A, FBXO40, CYP2C9, OR2B11, FRMD1, NPY2R, CCL16, ADCY8, ELANE, GLYAT, C22orf31, GABRA2, GARIN4, TMEFF2, SFRP5, DBX2, PSG11, TRDN, VWA5B1
Column: 41523_2025_836_MOESM1_ESM.pdf-209-CLCNKB

Genes (21): RNASEH2B, CD55, PIGS, UBXN6, BORCS6, LCA5L, PCDH19, UTP18, EPN1, RITA1, POLR2B, GDAP1, SMAP1, ZBP1, TMEM64, DYNLT3, RHEX, SPRN, APPBP2, DHRS7, DAP
Column: 41523_2025_836_MOESM1_ESM.pdf-211-Symbol

Genes (20): SPINK2, SPATA4, NCMAP, USP17L1, FAM107B, USP17L4, WIF1, GLT8D1, USP17L8, UGT2B17, GSTT2B, FSHR, TMEM184C, SYT5, SPATC1L, GABRG3, SMIM1, GALNT3, TBC1D3C, NFYA
Column: 41523_2025_836_MOESM1_ESM.pdf-212-Symbol

Genes (5): FSHR, UGT2B17, NFYA, SYT5, GABRG3
Column: 41523_2025_836_MOESM1_ESM.pdf-213-Molecules

Genes (5): FSHR, NFYA, WIF1, SYT5, GABRG3
Column: 41523_2025_836_MOESM1_ESM.pdf-214-GSTT2_GSTT2B

Paper: PMC12612227 (part 2 of 2)
